Paper: PMC9512185 (part 3 of 3)
Gene lists read by software from the paper's tables and supplementary files (Rummagene). Names were converted to human gene symbols, whatever the organism studied; row order is not kept.

Column: pone.0275121.s002.xlsx-2t-Homo_sapiens_hg19__mRNA; pone.0275121.s002.xlsx-2t-gene_name_Homo_sapiens_hg19__mRNA
Caption: Somatic tissue.(XLSX)  Click here for additional data file
Genes (101): ABL1 AKT1 ALK AMER1 AR ARAF ASXL1 ATM ATRX AXL BARD1 BCL3 BRCA1 BRD4 CCND2 CDC73 CDH1 CDK12 CDK6 CDKN2B CREB1 CTNNB1 CYP2A7 DDR1 DDR2 DNMT3A EP300 EPHA3 ERBB3 FANCC FGF12 FGF23 FGFR2 FGFR4 FLCN FLT1 FUBP1 GNAQ GPC3 GRM3 HGF HLA-B HLA-C HLA-DPB1 HLA-DQA1 HLA-DQB1 HLA-DRB1 HMGB1 HNF1B IGF1R IGF2R IRF1 IRF4 JAK2 JAK3 KDM5A KEAP1 KLHL6 KMT2A MAP3K13 MDM2 MDM4 MPL MTOR MUC1 MYCL MYCN NF2 NFE2L2 NFKB1 NOTCH2 NTRK1 NTRK2 PAPPA PARP4 PAX5 PDGFRA PIK3R1 PRDM1 PRKAR1A PRKN PTEN RB1 RBP4 RET RICTOR SDHA SOCS1 SPOP STAT3 SYK TBX3 TET2 TGFBR2 TP53 TSC1 TSC2 U2AF1 VDR VEGFA WT1
